Paper: PMC5975421
Source: Rummagene, which extracts columns of genes from supplementary tables. Genes are given as human symbols even where the study used another organism, and not in the table's order.

Column: 12885_2018_Article_4546.nxml--Tumor-specific_subtypes
Caption: Next, 160 metagenes identified by NMF were selected as features (Table **2**)  Subtype specific gene listsL5ABCC8ADAMTSL2C7CHGACOLEC11CPEF2RL2FRZBG6PC2IAPPNPTX2PAX6PTGDSQPCTRAB26SCG5STMN2THBS4ZBTB16
Genes (28): CDCA7 VNN1 DMBT1 LGALS4 VSIG2 VILL AQP5 TFF1 CYP3A5 TFF2 C4BPB F5 MMP1 CTSE CA2 CYRIB MUCL3 TFF3 GPX2 ALDOB PIGR NPC1L1 FAM3D ARL14 ST6GALNAC1 ANXA13 AGR2 PGC

Column: 12885_2018_Article_4546.nxml--Stroma-specific_subtypes
Caption: Next, 160 metagenes identified by NMF were selected as features (Table **2**)  Subtype specific gene listsL5ABCC8ADAMTSL2C7CHGACOLEC11CPEF2RL2FRZBG6PC2IAPPNPTX2PAX6PTGDSQPCTRAB26SCG5STMN2THBS4ZBTB16
Genes (31): ADM SFN IFI44L CRABP2 C19orf33 KRT7 PTGS2 UBE2C ENO2 LAMB3 IFIT1 CST6 COL7A1 ANGPTL4 S100A4 DHRS9 PHACTR3 CDKN2A IGF2BP3 CDH3 CCNB2 DCBLD2 LAMC2 PSCA MYEOV ISG15 LAMA3 SLC2A1 DKK1 IRX3 SPRR3

Column: 12885_2018_Article_4546.nxml--Unnamed_2
Caption: Next, 160 metagenes identified by NMF were selected as features (Table **2**)  Subtype specific gene listsL5ABCC8ADAMTSL2C7CHGACOLEC11CPEF2RL2FRZBG6PC2IAPPNPTX2PAX6PTGDSQPCTRAB26SCG5STMN2THBS4ZBTB16
Genes (23): LEFTY1 CTRC ALB CTRL KLK1 PLA2G1B ANPEP AKAP7 LGALS2 CLPS SLC3A1 CEL SLC30A2 MT1G CPB1 CPA1 PPY SERPINA5 GATM TMED6 PRSS3 AQP8 REG1A

Column: 12885_2018_Article_4546.nxml--Unnamed_3
Caption: Next, 160 metagenes identified by NMF were selected as features (Table **2**)  Subtype specific gene listsL5ABCC8ADAMTSL2C7CHGACOLEC11CPEF2RL2FRZBG6PC2IAPPNPTX2PAX6PTGDSQPCTRAB26SCG5STMN2THBS4ZBTB16
Genes (15): COL8A1 CDH11 COL10A1 GREM1 RGS16 SFRP2 SCUBE2 LRRC17 COL12A1 ACTG2 COLEC12 MFAP5 GAS1 MYH11 PDGFRL

Column: 12885_2018_Article_4546.nxml--Unnamed_4
Caption: Next, 160 metagenes identified by NMF were selected as features (Table **2**)  Subtype specific gene listsL5ABCC8ADAMTSL2C7CHGACOLEC11CPEF2RL2FRZBG6PC2IAPPNPTX2PAX6PTGDSQPCTRAB26SCG5STMN2THBS4ZBTB16
Genes (28): CILP EVI2B SCARA5 CFD SPOCK2 GZMA C1orf162 ADAMTS1 HBB FCN1 LTB FOSB IL7R FYB1 FAM107A GIMAP7 IL33 IL6 IL1B CXCR4 SLIT3 HLA-DQA1 SFRP1 SRGN FPR1 S100A8 GZMB CCR7

Column: 12885_2018_Article_4546.nxml--Unnamed_5
Caption: Next, 160 metagenes identified by NMF were selected as features (Table **2**)  Subtype specific gene listsL5ABCC8ADAMTSL2C7CHGACOLEC11CPEF2RL2FRZBG6PC2IAPPNPTX2PAX6PTGDSQPCTRAB26SCG5STMN2THBS4ZBTB16
Genes (19): SCG5 ZBTB16 STMN2 ADAMTSL2 CHGA FRZB PAX6 IAPP THBS4 COLEC11 PTGDS F2RL2 CPE RAB26 ABCC8 NPTX2 C7 G6PC2 QPCT
